Paper: PMC9997814
Source: Rummagene, which extracts columns of genes from supplementary tables. Genes are given as human symbols even where the study used another organism, and not in the table's order.

Column: medi-102-e33149.nxml--Gene
Caption: a prognostic signature for CRC based on CAF hallmark genes. As shown in Table **1**  The significantly dysregulated hallmark genes of CAF in CRC tissues compared to ANTsLGALS3BPFHL2CLEC11ACALUCOL3A1POSTNPROCRCOL1A2VCANSERPINE2SPON2COL5A2BMP4COL1A1PDPNPHLDA1AGTBGNINHBA
Genes (19): CCDC80, MYLK, PTGDS, TCF21, ABCA8, STMN2, IGFBP6, MFAP4, TAGLN, ADH1B, CRYAB, LGALS12, CCL11, FXYD1, PLAC9, EDNRB, HAPLN1, PPP1R14A, ADAMDEC1

Column: medi-102-e33149.nxml--Gene_1
Genes (19): COL14A1, CFH, TGFB1I1, RARRES2, PLAT, LTBP4, EMILIN1, TMEM176B, CRISPLD2, PDGFRA, TPM1, TFPI, COL6A2, C1S, TPM2, RAB34, DCN, FRZB, FBLN1

Column: medi-102-e33149.nxml--Gene_2
Genes (19): AGT, CLEC11A, LGALS3BP, COL1A1, COL3A1, COL1A2, BMP4, CALU, SERPINE2, INHBA, PHLDA1, PROCR, PDPN, VCAN, SPON2, POSTN, FHL2, COL5A2, BGN
